Paper: PMC7552517
Gene lists read by software from the paper's tables and supplementary files (Rummagene). Names were converted to human gene symbols, whatever the organism studied; row order is not kept.

Column: 12885_2020_7495_MOESM3_ESM.docx-0-Gene_symbol
Caption: Additional file 3: Supplementary Table 1. The primer sequences for quantitative reverse transcription polymerase chain reaction
Genes (6): MMP9, CCL5, MMP2, CCL2, CXCL8, MKI67
